Paper: PMC6884523
Gene lists read by software from the paper's tables and supplementary files (Rummagene). Names were converted to human gene symbols, whatever the organism studied; row order is not kept.

Column: 41408_2019_257_MOESM1_ESM.docx-0-Target_Region
Caption: parallel, we analyzed gene-fusion events targeting cytokine receptors or kinases as observed in Ph-like ALL**1**  Supplemental material
Genes (18): ABL2 TRD IKZF2 P2RY8 CRLF2 TRB IL7R IKZF3 ABL1 IKZF1 CSF1R JAK1 JAK3 SLC14A1 EPOR PDGFRB JAK2 SH2B3
